Source: Rummagene, which extracts columns of genes from supplementary tables. Genes are given as human symbols even where the study used another organism, and not in the table's order.

Genes (21): SEL1L3, LGI2, RBPJ, PPARGC1A, SLC34A2, LCORL, QDPR, PROM1, TBC1D19, TAPT1, SLIT2, KCNIP4, LDB2, NCAPG, LAP3, SEPSECS, PACRGL, FAM184B, SOD3, ZCCHC4, MED28
Column: 12864_2024_10559_MOESM1_ESM.xlsx-Sheet1-Gene

Genes (24): LAP3, PACRGL, LCORL, TBC1D19, PI4K2B, SEL1L3, PPARGC1A, PROM1, C1QTNF7, NCAPG, LGI2, RBPJ, QDPR, SLIT2, LDB2, POLR1D, MED28, ZCCHC4, FAM184B, CNGA2, SLC34A2, KCNIP4, FBXL5, SOD3
Column: 12864_2024_10559_MOESM2_ESM.xlsx-Sheet1-Gene

Genes (19): LAP3, MED28, KCNIP4, SLC34A2, TBC1D19, PACRGL, TAPT1, ZCCHC4, PROM1, LGI2, LCORL, PPARGC1A, SEL1L3, NCAPG, LDB2, QDPR, FAM184B, SLIT2, RBPJ
Column: 12864_2024_10559_MOESM3_ESM.xlsx-Sheet1-Gene

Genes (19): LCORL, BST1, PACRGL, PROM1, KCNIP4, PPARGC1A, SEL1L3, C1QTNF7, NCAPG, FAM184B, SOD3, PI4K2B, QDPR, MED28, LDB2, ZCCHC4, LAP3, TAPT1, SLIT2
Column: 12864_2024_10559_MOESM5_ESM.xlsx-Sheet1-Gene

Paper: PMC11212279
